Gene lists read by software from the paper's tables and supplementary files (Rummagene). Names were converted to human gene symbols, whatever the organism studied; row order is not kept.

Genes (1141): AAMDC ABCA9 ABCB6 ABCB7 ABCC9 ABCD2 ABCD3 ABHD4 ABI1 ACAA1 ACACA ACACB ACAD8 ACAD9 ACADL ACADM ACADS ACAT1 ACBD3 ACE ACLY ACOT2 ACOT7 ACOT9 ACOX1 ACOX3 ACSF2 ACSF3 ACSL1 ACSL6 ACSM5 ACSS3 ACTA1 ACTC1 ACTG1 ACTN1 ACTN2 ACTN4 ACYP2 ADCK1 ADD1 ADH1A ADH5 ADHFE1 ADK ADPRS ADRM1 AFG1L AGK AGO1 AGPS AHCY AHSA1 AHSG AIFM1 AIMP1 AIMP2 AIP ALDH18A1 ALDH2 ALDH5A1 ALDOA AMACR AMD1 AMPD3 ANK1 ANK2 ANXA11 ANXA2 ANXA3 ANXA4 ANXA5 ANXA6 ANXA7 AOC3 AP1B1 AP1G1 AP1M1 AP2A1 AP2A2 AP2B1 AP2M1 AP2S1 AP3B1 AP3D1 AP3M1 APEH APEX1 APOA1 APOA2 APOA4 APOC1 APOC3 APOE APOH APOO AQP1 ARF1 ARF6 ARHGAP26 ARL2 ARL3 ARL6 ARL8B ARMC1 ARPC2 ARPC3 ARPC4 ARPC5 ARSA ARSB AS3MT ASAH1 ASNS ASPG ASPH ATAD1 ATP23 ATP5F1E ATP5ME ATP5MG ATP5PD ATP5PF ATP5PO ATP6V0A1 ATP6V1D AVIL BAG2 BAG3 BAG6 BAK1 BANF1 BAX BCAM BCAP31 BCAT2 BDH1 BIN1 BIN2 BLMH BLOC1S1 BLVRB BMP10 BOLA1 BOLA2 BOLA3 BPHL BPNT1 BRCA2 BRCC3 BTAF1 BTBD7 BTF3 C1QB C1QBP C1QC C6orf58 CAB39 CALM3 CALR CALU CAND1 CAND2 CAP1 CAP2 CAPZB CASQ2 CAV1 CAV2 CBR1 CBR4 CCDC51 CCN2 CCN6 CCT6A CD151 CD34 CD36 CD63 CD81 CDC37 CDC42 CDC42BPB CDK4 CDV3 CENPV CEP55 CFB CHCHD4 CIAO3 CISD1 CISD2 CISD3 CKAP4 CKAP5 CLIC1 CLIC4 CLIC5 CLINT1 CLIP1 CLPB CLPP CLPX CLU CLYBL CMBL CMC4 CMPK2 CMYA5 CNDP2 CNN3 CNPY2 CNPY3 CNPY4 COA3 COA4 COA5 COA7 COA8 COASY COMT COPA COPB1 COPB2 COPG1 COPS4 COPS5 COPS6 COPS8 COPZ1 COQ3 COQ4 COQ5 COQ6 COQ7 COQ8A COQ8B COQ9 CORO6 COX11 COX15 COX16 COX17 COX19 COX20 COX5A COX5B COX6C COX7C CPNE3 CPT1A CPT1B CPT1C CPT2 CREG1 CRIP2 CRK CRYAB CSE1L CSN2 CSN3 CSNK2B CSRP1 CSRP2 CSRP3 CTSA CUL1 CUL4A CUL5 CUTA CYB5A CYB5B CYCS CYP21A2 DAAM1 DAB2 DAG1 DCAKD DCN DCTN1 DCTN2 DCTN3 DCTN4 DDAH2 DDB1 DDC DDOST DDX1 DDX28 DDX5 DECR1 DGUOK DHDH DHRS1 DHRS4 DHRS7 DHX30 DLD DMAC2 DMAC2L DMD DNAJC19 DNLZ DNM1L DNM2 DNPEP DOCK1 DOCK9 DPEP1 DPH3 DSG2 DTNA DUS3L DUT DYSF ECE1 ECH1 ECI1 ECI2 ECSIT EDC4 EDF1 EEA1 EEF1A1 EEF1B2 EEF1D EEF1G EEF2 EFHD2 EHD1 EHD2 EHD4 EIF1 EIF2A EIF3A EIF3B EIF3C EIF3D EIF3E EIF3F EIF3G EIF3H EIF3I EIF3K EIF3M ELMO1 ELOB ELOC EMC1 EMC2 ENPP4 ENPP6 EP300 EPB41 EPB42 EPPK1 ERAL1 ERI3 ERO1A ERP29 ERP44 ERVMER34-1 ESAM ESYT1 ETFA ETFB ETHE1 EVPL EXOC1 EXOC2 EXOC3 EXOC4 EXOC8 EXOG F13A1 FABP4 FABP5 FAHD1 FAS FASTK FBN1 FBXO6 FDX1 FDX2 FERMT3 FGF1 FHIT FHL1 FHL2 FIS1 FKBP3 FKBP4 FKBP9 FLNA FLNB FLNC FLOT1 FLOT2 FMC1 FMO1 FMO2 FN1 FN3K FSCN1 FSTL1 FXN FYB1 FYCO1 G3BP1 GAA GALNS GANAB GATB GATC GBA1 GBP2 GBP3 GCAT GCDH GCSH GET3 GET4 GFM1 GGH GHITM GIPC1 GIT2 GLMP GLOD4 GLRX2 GLRX3 GLRX5 GLYR1 GMPPB GMPR GMPR2 GNA11 GNA13 GNAI2 GNAI3 GNAO1 GNAQ GNAS GNS GPAM GPC1 GPC4 GPD1L GPD2 GPX1 GPX3 GPX4 GPX7 GRB2 GRHPR GRSF1 GSK3B GSTA4 GSTK1 GSTM1 GSTM2 GSTO1 GSTP1 GSTT1 GSTZ1 GUF1 GYS1 H1-0 H2AC25 H2AZ2 HADHA HADHB HAGH HARS1 HAX1 HCCS HCLS1 HDDC2 HDHD2 HDHD3 HDHD5 HEBP1 HEMK1 HEXA HEXB HGS HIBCH HIGD2A HINT1 HINT2 HINT3 HK1 HK2 HMGB1 HMGB2 HMGCL HMGN1 HMGN5 HNRNPF HNRNPK HOOK3 HPDL HPRT1 HSCB HSD17B10 HSDL1 HSDL2 HSPA9 HSPB1 HSPB2 HSPB6 HSPB7 HSPB8 HTRA2 HUWE1 HYOU1 IAH1 IDE IDH3A IDUA IFIT3 IGBP1 IGF2R ILF3 ILK INPPL1 IPO5 IPO7 IRGM ISCA1 ISCA2 ISCU ISG15 ISOC1 IST1 ITIH2 ITIH4 ITPA IVD IVNS1ABP JAML JPH2 KCMF1 KGD4 KIF5B KIFC3 KLC1 KNG1 KPNB1 KRTAP1-1 KTN1 KYAT3 LACTB LAMA2 LAMA5 LAMB1 LAMB2 LAMC1 LAMP1 LAMP2 LARP1 LASP1 LDAH LDB3 LDHA LDHB LDHD LEO1 LETM1 LGMN LIAS LIFR LIMS1 LIN7C LIPT2 LMAN2 LMNA LMNB1 LMOD2 LRP1 LSP1 LTBP1 LTBP4 LUM LYRM1 LYRM2 LYRM4 LYRM7 LYRM9 MACF1 MAIP1 MANBA MANF MAP1B MAP1S MAP2 MAP4 MAPT MARK2 MATR3 MBNL1 MCAT MCCC1 MCCC2 MCEE MCF2L MCL1 MCU MCUR1 MECP2 MECR MESD MFAP5 MFGE8 MFN1 MFN2 MGLL MGME1 MGST3 MICOS13 MICU1 MICU2 MICU3 MIEN1 MIF MIPEP MIX23 MLF2 MMAA MMAB MMRN1 MOCS1 MOCS3 MPC1 MPC2 MPI MPV17 MRC1 MRC2 MRI1 MRM1 MRM2 MRM3 MRPL58 MSI2 MSRA MSRB1 MSRB2 MSRB3 MT-ATP6 MT-ATP8 MT-CO1 MT-CO2 MT-CO3 MT-CYB MTAP MTCH1 MTCH2 MTFP1 MTG1 MTHFS MTO1 MTOR MTPAP MTRFR MTX1 MTX2 MVP MYADM MYDGF MYG1 MYH10 MYH11 MYH14 MYH3 MYH4 MYH6 MYH7 MYH9 MYL1 MYL3 MYL4 MYL6 MYL9 MYO1B MYO1C MYO1D MYO6 MYOF MYOM1 MYOZ2 MYZAP NAA10 NAA50 NAAA NADK2 NAMPT NBEA NCAM1 NCEH1 NCKAP1 NCKAP1L NDRG1 NDRG2 NDRG4 NDUFAF1 NEBL NEDD4 NET1 NEURL1 NEXN NFS1 NFU1 NGRN NID1 NIT1 NIT2 NLRX1 NME2 NME3 NME6 NMI NMT1 NOA1 NOL3 NOMO1 NPC2 NPM1 NPTN NQO1 NQO2 NR6A1 NRAP NRBP1 NRP1 NSF NSUN2 NSUN4 NT5C NT5M NTPCR NUBPL NUCB1 NUCB2 NUDC NUDT6 NUDT8 NUDT9 NUTF2 OAT OBSCN OGT OLA1 OPA1 OPTN OSBP OSTF1 OTUB1 OXLD1 OXSM P4HA1 P4HA2 P4HB PA2G4 PABPC1 PAFAH1B1 PALM2AKAP2 PAM16 PARK7 PARL PARVA PARVB PCBP1 PCBP2 PCCA PCCB PDCD6 PDE12 PDE2A PDE5A PDIA3 PDIA4 PDIA6 PDK1 PDK2 PDK3 PDK4 PDP1 PDPR PEBP1 PECR PERM1 PEX19 PGAM1 PGAM2 PGAM5 PGK1 PGM1 PGM2 PGM5 PGS1 PHB1 PHB2 PHGDH PHPT1 PHYH PI4KA PIN4 PISD PKP2 PLBD1 PLBD2 PLEC PLEK PLIN2 PLIN3 PLIN4 PLOD1 PLOD3 PLVAP PMPCB PNKD PNPO PNPT1 PODXL PPIA PPIB PPID PPIF PPIL1 PPM1A PPM1F PPM1K PPOX PPP1CA PPP1CB PPP1R2 PPP5C PPP6R1 PPT1 PPT2 PPTC7 PRDX1 PRDX2 PRDX3 PRDX4 PRDX5 PRDX6 PRELP PREP PRG4 PRORP PRPS1 PSMD1 PSMD2 PSMD3 PSMD4 PSMD5 PSMD6 PSMD7 PSMD8 PSMD9 PSME1 PSME2 PTCD2 PTCD3 PTGES2 PTGFRN PTGIS PTGR3 PTH PTH2 PTMA PURA PUS1 PUSL1 PYCR2 PYGB PYGM PZP QDPR QTRT2 RAB10 RAB14 RAB1A RAB1B RAB21 RAB2A RAB3A RAB5C RAB6A RAB7A RAC1 RACK1 RALA RAP1A RAP1B RAP2B RAP2C RASA3 RASIP1 RBBP9 RBFA RBM14 RBM39 RCC1 RCC1L RCN2 RCN3 RDH11 RDH13 RDH14 REEP5 RFK RGS11 RHOA RHOT1 RHOT2 RIDA RMND1 ROCK1 ROCK2 ROMO1 RPN1 RPN2 RRAS RRAS2 RRBP1 RSAD1 RSU1 RTCB RTN3 RTN4 RTRAF RYR2 SACM1L SAMM50 SAR1A SAR1B SARDH SBDS SCN2A SCO1 SCO2 SCP2 SCPEP1 SDF2 SDHA SDHB SEC13 SECISBP2 SELENOO SERPINF1 SET SFPQ SFXN1 SFXN3 SGCA SGCB SGCD SGCG SGTA SIAE SKP1 SLC25A6 SLC2A4 SLC44A1 SLIRP SLK SLMAP SMIM8 SMOC2 SMPD1 SMPDL3A SMPX SMYD1 SND1 SNTA1 SNTB2 SNX1 SNX18 SNX2 SNX6 SPAG1 SPAG9 SPG7 SPRY4 SPTA1 SPTBN1 SQOR SRSF3 SSBP1 SSH1 STAB1 STAT3 STIM1 STIP1 STK10 STK24 STOM STRAP STRN STRN3 STUB1 STX17 SULT1A1 SUN2 SUOX SUPV3L1 SURF1 SYK SYN2 SYNC SYNE1 SYNE2 SYNM SYNPO SYPL1 TACC2 TACC3 TACO1 TAMM41 TAOK3 TAPBP TBCA TBCB TCAIM TEFM TFAM TFB1M TFB2M TFRC TGFB1 TGM2 THEM4 THRB TIGAR TIMM10 TIMM13 TIMM21 TIMM23 TIMM29 TIMM44 TIMM50 TIMM8B TIMM9 TIMP3 TKT TLN1 TLN2 TMLHE TMOD1 TMOD3 TMOD4 TNNC1 TNNI3 TNNT2 TNS3 TOMM22 TOMM40 TOMM6 TOP1 TOP2B TPD52L2 TPM1 TPM3 TPM4 TPP1 TPP2 TPT1 TRABD TRAK1 TRAP1 TRIP10 TRMT11 TRMT5 TRMU TRNT1 TRUB2 TSFM TSN TTC19 TTLL5 TUFM TWF1 TWF2 TWNK TXLNB TXNL1 TXNRD1 TXNRD2 TYRP1 UBA1 UBA7 UBE2N UBE2O UBR4 UBTF UCHL3 UCP3 UFD1 UNG UQCC1 UQCC2 UQCC3 UQCC4 UQCR10 UQCR11 UQCRB UQCRC1 UQCRC2 UQCRH UQCRQ USO1 USP9X VAMP3 VAMP8 VAPB VASP VAT1 VCL VDAC1 VDAC2 VDAC3 VPS25 VPS28 VPS29 VPS35 VPS4A VWA1 VWA8 VWF WDFY1 WDR1 WDR24 WDR77 XDH XIRP1 XPO1 YRDC ZYX
Column: 41467_2026_74730_MOESM7_ESM.xlsx-Fig_2A_SI2_SI5_Proteomics_FC-id_label; 41467_2026_74730_MOESM7_ESM.xlsx-Fig_2A_SI2_SI5_Proteomics_FC-id_label

Paper: PMC13291236
